Paper: PMC9556889
Gene lists read by software from the paper's tables and supplementary files (Rummagene). Names were converted to human gene symbols, whatever the organism studied; row order is not kept.

Column: fncel-16-1013450.nxml--M6A_proteins
Caption: target some downstream molecules to play a role in CNS injuries (Figure 2 and **Table 2**)  The functions and molecular targets of m6A proteins in CNS injuriesMETTL3METTL14FTOALKBH5YTHDC1
Genes (5): ALKBH5 FTO YTHDC1 METTL14 METTL3
